Paper: PMC9169425
Source: Rummagene, which extracts columns of genes from supplementary tables. Genes are given as human symbols even where the study used another organism, and not in the table's order.

Column: main.nxml--Gene_name
Caption: Factor 2 (IRF2, node degree=93) and the High Mobility Group Box 1 (HMGB1, degree=92) (**Table 2**)  Top 10 gene nodes of the network. Connectivity degrees PPI networkRDXIRF2HMGB1RAB5CGTF2F2RHOATOMM70RAB2ACOLGALT1TLR2
Genes (10): RAB5C, TLR2, RAB2A, IRF2, HMGB1, RDX, RHOA, GTF2F2, TOMM70, COLGALT1
